Paper: PMC11893735
Gene lists read by software from the paper's tables and supplementary files (Rummagene). Names were converted to human gene symbols, whatever the organism studied; row order is not kept.

Column: 41598_2025_92559_MOESM2_ESM.docx-0-Genes
Genes (8): TRAF6, COL1A1, MMP3, CXCL1, MMP1, IL17RA, COL3A1, IL6
